Source: Rummagene, which extracts columns of genes from supplementary tables. Genes are given as human symbols even where the study used another organism, and not in the table's order.

Genes (6): GCLM SOD2 MPO NOS3 PON1 CYBA
Column: 13353_2022_Article_741.nxml--Gene
Caption: variant in each locus was based on the results of studies referenced in Table **1**  Baseline characteristics of the investigated SNPs (single nucleotide polymorphisms)PON1MPOSOD2GCLMNOS37q36; promoterCYBA16q24; promoter

Genes (8): CYBA PON1 GCLM NOS3 HR BCL2A1 MPO SOD2
Column: 13353_2022_Article_741.nxml--SNP

Paper: PMC10076362
